Paper: PMC2879287
Source: Rummagene, which extracts columns of genes from supplementary tables. Genes are given as human symbols even where the study used another organism, and not in the table's order.

Column: 1471-2105-11-225-S5.XLS-Sheet1-Export_from_ExPlain_3_0
Caption: sites are found in only 31 out of the 124 promoter sequences belonging to 2**5**  Additional file 5A list of experimentally verified TF binding sites for the 124 NF-κB-regulated promoters. Output from ExPlain 3.0. Gene names are presented in the first column of the table, the 5' most promoters are marked with '_1' in the second column, TSS starts(NCBI 36/hg18) are listed in the 3rd column. The promoter coordinates of the response elements are provided in the 5th column, the name legend in the 4th column. Coordinates are provided starting from one in respect to the promoter window [-10000, 1000]. The distances provided in the 4thcolumn are calculated in respect to virtual TSSs and are not relevant for comparison  Click here for file
Genes (69): CCL2 IFNG PTK2 BRCA2 BCL2 CREB1 SELE CD38 NR4A2 NOS2 IL2RA TNFRSF10B GNAI2 VCAM1 CXCL3 BCL2A1 STAT4 FAS SLC3A2 IL12B MMP9 FASLG GUCY1A1 MICA S100A6 CXCL1 IRF4 REL NFKB1 COL1A2 CD40 ELF3 TACR1 LTA CSNK1A1 FGFR4 NOD2 IL2 IL5 GUCY1B1 MYLK TP53 CRMP1 SPP1 CCL5 CCL19 TNF CXCR4 IFNB1 CCND1 AGER MUC5B F8 IFNGR2 CXCL2 GADD45B BCL2L1 ICAM1 IL6 HLA-G NFKB2 ILK HIF1A IL1B SAA1 NR3C1 CXCL8 GCLC TAP1
